Source: Rummagene, which extracts columns of genes from supplementary tables. Genes are given as human symbols even where the study used another organism, and not in the table's order.

Genes (18): CALCA, CCL2, CCL5, CXCL10, CXCL9, IL10, IL13, IL15, IL17A, IL2, IL3, IL4, IL5, IL6, IL7, IL9, LIF, VEGFA
Column: v1.xml-Table_1-Target_Protein

Paper: PMC4257868
